Paper: PMC5358464
Gene lists read by software from the paper's tables and supplementary files (Rummagene). Names were converted to human gene symbols, whatever the organism studied; row order is not kept.

Column: JIR2017-2197975.nxml--Unnamed_0
Caption: PLPXASICD4CD8CD4/CD8IL-2IL-4IFN-γSOCS-1T-bet
Genes (7): SI TBX21 CD8A CD4 IL4 IL2 SOCS1
